Paper: PMC8593816
Gene lists read by software from the paper's tables and supplementary files (Rummagene). Names were converted to human gene symbols, whatever the organism studied; row order is not kept.

Column: fphar-12-701487.nxml--Gene
Caption: The related enzymes genes of differential metabolites were obtained by KEGG database (**Table 1**)  Biological function of potential biomarkers and related enzyme genes in ovarian cancerCNDP1LTC4SACADLDHCR24CYP11A1CYP7A1CYP27A1AGXT2ACSL1
Genes (9): ACADL, CNDP1, CYP7A1, CYP27A1, DHCR24, ACSL1, CYP11A1, LTC4S, AGXT2
